Paper: PMC9455611
Source: Rummagene, which extracts columns of genes from supplementary tables. Genes are given as human symbols even where the study used another organism, and not in the table's order.

Column: ijms-23-09552.nxml--RBP
Caption: has been associated with the development of hematological malignancies, can be found summarized in **Table 2**  Summary of RBPs implicated in hematological malignanciesADAR1DDX3X, DDX5DDX21EIF4EhnRNP KIGF2BP3MSI2RBM39SRSF2SF3B1ZFP36
Genes (9): RBM39 SRSF2 DDX21 SF3B1 ZFP36 EIF4E IGF2BP3 ADAR MSI2
